Paper: PMC12333036
Gene lists read by software from the paper's tables and supplementary files (Rummagene). Names were converted to human gene symbols, whatever the organism studied; row order is not kept.

Column: IPHB_63_2540348.nxml-Table_1-Genes
Genes (14): ALOX5, CYCS, GAPDH, GCLC, GCLM, GPX1, GPX2, GSTA1, GSTA2, GSTA4, HMOX1, NQO1, POR, SOD1
